Source: Rummagene, which extracts columns of genes from supplementary tables. Genes are given as human symbols even where the study used another organism, and not in the table's order.

Genes (16): RPLP0 ELL2 ELL AFF4 CNN1 VCAN CDH5 AFF2 LYVE1 AFF1 VWF CDK9 MLLT3 MLLT1 TAGLN AFF3
Column: 41392_2026_2962_MOESM1_ESM.docx-0-Name

Paper: PMC13583046
